Paper: PMC9068765 (part 2 of 2)
Gene lists read by software from the paper's tables and supplementary files (Rummagene). Names were converted to human gene symbols, whatever the organism studied; row order is not kept.

Column: 41467_2022_29960_MOESM11_ESM.xlsx-Norm_phospho_up_substrates-Substrate_Gene
Caption: PKACA/G (PRKACA/G), PKCA/Z (PRKCA/Z) and SGK1 showed reduced activity (Fig. 3c and Supplementary Data **8**)  Supplementary Data 8
Genes (12): CCDC6, DPYSL3, EZH2, HMGCS1, HSP90B1, ITPR3, MAP1B, MAP2, NUCLEOLIN, PTPN12, PXN, RAF1

Column: 41467_2022_29960_MOESM11_ESM.xlsx-Norm_phospho_down_substrates-Kinase_Gene
Caption: PKACA/G (PRKACA/G), PKCA/Z (PRKCA/Z) and SGK1 showed reduced activity (Fig. 3c and Supplementary Data **8**)  Supplementary Data 8
Genes (5): AURKA, CDK1, MAPK3, PRKACG, PRKCA

Column: 41467_2022_29960_MOESM12_ESM.xlsx-mutation_summary-HOTSPOT_GENE
Caption: insertions and deletions across the 122 tumor biopsies (Supplementary Fig. 10 and Supplementary Data **9**)  Supplementary Data 9
Genes (9): ATM, CTNNB1, MTOR, PCDHA10, PIK3CA, PTPN11, SF3B1, SMARCB1, TP53

Column: 41467_2022_29960_MOESM12_ESM.xlsx-mutation_summary-HOTSPOT3D_GENE
Caption: insertions and deletions across the 122 tumor biopsies (Supplementary Fig. 10 and Supplementary Data **9**)  Supplementary Data 9
Genes (12): ABCB6, C3, CARM1, EEF1A1, FHL5, MDGA2, NRAS, PIK3CA, PTEN, RALYL, SYK, TP53

Column: 41467_2022_29960_MOESM19_ESM.xlsx-Fig4b-Unnamed_1; 41467_2022_29960_MOESM19_ESM.xlsx-Fig4f-Unnamed_1
Genes (1887): AAAS, ABCB1, ABCB11, ABCB7, ABCC2, ABCC3, ABCC6, ABCF1, ABI1, ABL1, ABLIM1, ABLIM3, ACACA, ACACB, ACAD9, ACADM, ACAP1, ACAP2, ACBD3, ACBD4, ACBD5, ACIN1, ACLY, ACOX2, ACSL1, ACSL4, ACSS2, ACTB, ACTL6A, ACTN4, ACTR10, ADAM10, ADAM9, ADAR, ADARB1, ADD1, ADD2, ADD3, ADGRA2, ADGRL2, ADH1A, ADH1B, ADH4, ADH5, ADNP, ADRM1, ADSL, AFDN, AGAP3, AGFG1, AGFG2, AGMAT, AGPS, AGRN, AGXT, AGXT2, AHCTF1, AHNAK, AHSG, AIF1, AIFM1, AK4, AKAP1, AKAP11, AKAP12, AKAP13, AKAP17A, AKAP8, AKAP8L, AKR1C3, AKT1S1, ALB, ALDH1A1, ALDH1L1, ALDH2, ALDH3A2, ALDH4A1, ALDOA, ALDOB, ALDOC, ALG3, ALPL, AMDHD1, AMFR, AMPD2, ANK1, ANK2, ANK3, ANKHD1, ANKRD17, ANKRD28, ANKS1A, ANO6, ANP32A, ANP32B, ANXA2, ANXA4, AP1M1, AP2A1, AP2M1, AP3B1, AP3D1, APBA1, APBB1IP, API5, APIP, APMAP, APOB, APOL1, APOL3, APPL1, APRT, ARAF, ARAP1, ARF4, ARFGAP1, ARFGAP2, ARFGAP3, ARFGEF1, ARFGEF2, ARFIP1, ARG1, ARGLU1, ARHGAP1, ARHGAP12, ARHGAP17, ARHGAP25, ARHGAP31, ARHGAP35, ARHGAP4, ARHGAP45, ARHGAP5, ARHGDIA, ARHGEF10L, ARHGEF12, ARHGEF2, ARHGEF40, ARHGEF5, ARHGEF6, ARHGEF7, ARID1A, ARL3, ARL6IP4, ARMC1, ARMC10, ARMCX3, ARPC1A, ARPC1B, ARPP19, ARRB1, ARVCF, ASAP1, ASCC2, ASGR2, ASH2L, ASMTL, ASPDH, ASPH, ASS1, ATG2A, ATG9A, ATL2, ATM, ATOX1, ATP11C, ATP13A1, ATP1A1, ATP2A2, ATP2B1, ATP2B2, ATP5F1A, ATP5IF1, ATP5MF, ATRX, ATXN2, ATXN2L, BABAM1, BACC1, BAD, BAG3, BAG6, BAIAP2, BAIAP2L1, BAP1, BASP1, BAZ1A, BAZ1B, BAZ2A, BCAR3, BCCIP, BCKDHA, BCKDK, BCL2L13, BCLAF1, BET1, BHMT, BICD2, BIN1, BIN2, BIRC6, BLTP3A, BLVRA, BMP2K, BNIP2, BNIP3, BOD1L1, BOK, BORCS6, BRAT1, BRD4, BRD8, BZW1, C11orf52, C11orf96, C17orf75, C1R, C1orf116, C2CD5, C3, CA14, CAD, CADM1, CALD1, CALU, CAMK2B, CAMK2D, CAMK2G, CAMSAP3, CANX, CAP1, CAP2, CAPN1, CARHSP1, CARMIL1, CARS1, CASC3, CASK, CASKIN2, CASP7, CAST, CAT, CAV1, CAVIN1, CAVIN2, CBR1, CBX1, CBX3, CC2D1A, CC2D1B, CCAR1, CCAR2, CCDC6, CCDC88A, CCDC88B, CCDC9, CCM2, CCNK, CCS, CCT4, CD2AP, CD2BP2, CD44, CD74, CD99, CDC23, CDC42BPA, CDC42BPB, CDC42BPG, CDC42EP1, CDC42EP4, CDC5L, CDH1, CDHR5, CDK12, CDK16, CDK9, CDKN1B, CDS2, CDV3, CDYL, CEBPB, CENPB, CENPV, CEP131, CEP135, CEP170, CEP170B, CEP350, CERS2, CETN2, CFL1, CFL2, CGN, CGNL1, CHAMP1, CHCHD6, CHD4, CHD8, CHERP, CHLSN, CHMP2B, CIAPIN1, CIC, CKAP4, CLASP1, CLASP2, CLCC1, CLCN7, CLGN, CLIC6, CLINT1, CLIP1, CLIP2, CLMN, CLN6, CLNS1A, CLTA, CLTC, CLU, CLUH, CMBL, CMPK1, CMTR1, CNN3, CNOT12, CNOT4, CNP, CNST, COASY, COBL, COBLL1, COG4, COIL, COPA, COPB2, COPE, COPRS, CORO7, CPS1, CPSF7, CREBBP, CRELD2, CRIP2, CRK, CRKL, CROCC, CRYZ, CSNK2B, CSRP1, CSTF2, CSTF3, CTDP1, CTDSPL2, CTNNA1, CTNNAL1, CTNNB1, CTNNBL1, CTNND1, CTPS1, CTPS2, CTR9, CTTN, CTTNBP2NL, CUL3, CUL4A, CUL4B, CWC22, CXADR, CYB5A, CYB5R1, CYB5R3, CYBA, CYP2A6, CYP2B6, CYP2C9, CYP2E1, CYP3A4, DAB2, DAB2IP, DAG1, DAP, DBNL, DBR1, DBT, DCAF6, DCAF8, DCLK1, DCTN2, DCUN1D5, DCXR, DDB2, DDI2, DDX17, DDX21, DDX23, DDX24, DDX3X, DDX3Y, DDX47, DDX50, DDX52, DDX54, DEK, DENND2B, DENND4A, DENND4C, DENND6A, DENR, DEPTOR, DES, DFFA, DHCR7, DHX16, DHX29, DHX57, DHX9, DIAPH1, DIDO1, DIP2B, DIS3L2, DKC1, DLG1, DLGAP4, DLST, DMAP1, DMTN, DNAJA1, DNAJA2, DNAJB2, DNAJB9, DNAJC1, DNAJC11, DNAJC17, DNAJC2, DNAJC21, DNAJC25, DNAJC5, DNAJC8, DNM1L, DNM2, DNMT1, DNPEP, DNPH1, DOCK1, DOCK10, DOCK2, DOCK4, DOCK7, DOCK8, DPF2, DPM1, DPYD, DPYS, DPYSL2, DPYSL3, DSC2, DSG2, DSTN, DTD1, DTNA, DTX3L, DUT, DVL2, DYNC1H1, DYNC1I2, DYNC1LI1, DYNC1LI2, ECH1, ECHS1, EDC4, EEF1B2, EEF1D, EEF2, EEF2K, EEPD1, EFHD2, EGFR, EGLN1, EHBP1, EHBP1L1, EHD2, EHHADH, EI24, EIF2A, EIF2AK2, EIF2AK4, EIF2B5, EIF2S2, EIF3A, EIF3B, EIF3D, EIF3F, EIF3H, EIF4B, EIF4EBP1, EIF4EBP2, EIF4ENIF1, EIF4G1, EIF4G2, EIF4G3, EIF4H, EIF5B, ELAC2, ELAVL1, ELOA, EMD, EML3, EML4, EMSY, ENAH, ENO1, ENSA, EP300, EPB41, EPB41L1, EPB41L2, EPB41L3, EPB41L5, EPHX1, EPN1, EPPK1, EPRS1, EPS15, EPS15L1, EPS8, EPS8L2, ERBB2, ERBIN, ERC1, ERCC5, ERMP1, ERO1A, ESPN, ESYT1, ESYT2, ETFA, ETFB, ETHE1, EVA1A, EVL, EXOC1, EXOC2, EXOC3L4, EXOC4, EXOC8, EZH2, F11R, FABP1, FAF1, FAM114A1, FAM120A, FAM171A1, FAM234A, FAM8A1, FAM91A1, FARP1, FARP2, FASN, FBLN1, FBN1, FBP1, FBXO6, FCER1G, FCHO2, FDX1, FERMT2, FES, FGA, FGD4, FH, FHIP1B, FIP1L1, FKBP15, FKBP3, FKBP5, FKBP8, FLAD1, FLII, FLNA, FLNB, FLNC, FMNL1, FMNL2, FMO5, FN1, FNBP1, FNDC3A, FNDC3B, FNTA, FRYL, FTCD, FTH1, FUBP3, FXR1, FXR2, FXYD1, FYB1, FYCO1, FYTTD1, G3BP1, G3BP2, GAK, GALNT2, GAPDH, GAPVD1, GAS2, GATAD2A, GATAD2B, GATM, GBF1, GDAP1, GEMIN5, GGA3, GIGYF2, GIPC1, GIPC2, GIT1, GIT2, GJB1, GLUD1, GLUL, GLYR1, GMPR2, GNG12, GNG5, GNL1, GOLGA2, GOLGA3, GOLGA4, GOLGA5, GOLIM4, GOLM1, GOLPH3, GON4L, GORASP2, GPAM, GPATCH4, GPHN, GPI, GPKOW, GPN1, GPRC5C, GPS1, GRB14, GRK2, GSDMD, GSK3A, GSK3B, GSTA1, GSTO1, GTF2F1, GTF2F2, GTF2I, GTF3C1, GTF3C3, GYS1, GYS2, H1-0, H1-10, H1-2, H1-3, H1-4, H1-5, H2AX, HAAO, HACL1, HAL, HAO1, HAO2, HARS2, HBB, HBG1, HBS1L, HCFC1, HCLS1, HDAC1, HDAC2, HDAC6, HDGF, HDGFL2, HDGFL3, HDLBP, HECTD1, HECTD4, HERC1, HEXIM2, HIP1R, HMGA1, HMGCS1, HMGCS2, HMGN1, HMGN3, HMOX1, HNF1A, HNF4A, HNMT, HNRNPA1, HNRNPA2B1, HNRNPA3, HNRNPC, HNRNPD, HNRNPH1, HNRNPK, HNRNPLL, HNRNPM, HNRNPU, HNRNPUL1, HNRNPUL2, HP1BP3, HPS5, HS1BP3, HSD17B13, HSD17B4, HSD17B7, HSF1, HSP90AA1, HSP90AB1, HSP90B1, HSPA1A, HSPA4, HSPA9, HSPB1, HSPB6, HSPD1, HSPH1, HTATSF1, HTT, HUWE1, ICAM1, IDH1, IFI16, IFIT1, IFIT3, IGF2R, IKBKG, IL16, ILF3, ILK, ILKAP, IMPDH2, INPP5D, INPP5F, INPPL1, INSR, INTS1, INTS12, INTS3, INTS5, IQGAP1, IQGAP2, IQSEC1, IRF2BP2, IRF3, IRS1, IRS2, ISCA2, ISOC1, IST1, ITCH, ITGB1, ITGB4, ITIH2, ITPR2, ITPR3, ITPRID2, ITSN1, ITSN2, IWS1, JPT1, JPT2, JUP, KANK1, KANK2, KANK3, KBTBD11, KCMF1, KCTD12, KDELR1, KDM1A, KDM1B, KDM3B, KHDRBS1, KHSRP, KIAA0319L, KIAA1143, KIAA1217, KIF13B, KIF1B, KIF1C, KIF21A, KIF26B, KIF5B, KLC1, KLC2, KLC4, KLHL22, KMT2A, KNG1, KPNA2, KPNA3, KPNA4, KRI1, KRR1, KTN1, LAD1, LAMTOR1, LAP3, LARP1, LARP1B, LARP4, LARP7, LAS1L, LASP1, LBR, LCP1, LCP2, LDHA, LEMD2, LEMD3, LEO1, LIG1, LIG3, LIMA1, LIMD1, LIME1, LLGL2, LMNA, LMNB1, LMNB2, LMO7, LNPK, LPIN2, LPP, LRATD2, LRBA, LRCH1, LRMDA, LRP1, LRPAP1, LRRC41, LRRC47, LRRFIP1, LRRFIP2, LSM12, LSM14A, LSP1, LSR, LTBP1, LUC7L3, LUZP1, LYAR, LYN, MACF1, MACROH2A1, MAGED2, MAGI1, MAL2, MAP1B, MAP1S, MAP2, MAP2K2, MAP2K4, MAP3K2, MAP3K20, MAP3K4, MAP3K7, MAP4, MAP4K4, MAP7, MAP7D1, MAPK1, MAPK14, MAPK1IP1L, MAPK3, MAPKAP1, MAPRE2, MAPRE3, MARCKS, MARCKSL1, MARS1, MAT2B, MATR3, MAVS, MBP, MCAM, MCCC1, MCM3, MCM4, MCMBP, MCRIP2, MDC1, MDH1, MDN1, MECP2, MED1, MEIS1, MEPCE, METTL3, MFAP1, MFF, MGA, MGMT, MIA3, MICAL1, MICAL2, MICAL3, MICALL1, MINDY1, MINK1, MISP3, MLF2, MLIP, MLX, MLXIPL, MMACHC, MME, MOB1A, MOCS2, MOCS3, MON2, MPDZ, MPHOSPH8, MPP1, MPRIP, MRPS16, MSH6, MSN, MT1X, MTA2, MTARC2, MTCH1, MTDH, MTFR1L, MTHFD1, MTM1, MTMR10, MTMR12, MTOR, MTPN, MTSS1, MTSS2, MTUS1, MVD, MVP, MXRA7, MYBBP1A, MYCBP2, MYH10, MYH11, MYH14, MYH9, MYL12B, MYLK, MYO18A, MYO1C, MYO1F, MYO5B, MYO6, MYO7A, MYO9B, NAA10, NAA30, NACA, NADK2, NAGK, NAP1L1, NAP1L4, NAPRT, NASP, NAXD, NBAS, NBEAL1, NBN, NCBP1, NCF2, NCK1, NCOA2, NCOA5, NCOR1, NDRG1, NDRG2, NDRG3, NDUFAF8, NDUFB7, NECAP2, NEDD4, NEDD4L, NEK7, NEK9, NELFA, NELFB, NELFE, NEMF, NEO1, NES, NEXN, NF1, NFIA, NFIB, NFIC, NFIX, NFKB1, NFKB2, NFX1, NGEF, NHEJ1, NHERF1, NIBAN1, NIBAN2, NIFK, NIPBL, NISCH, NMD3, NME2, NMNAT1, NMT1, NMT2, NNMT, NOC2L, NOLC1, NONO, NOP2, NOP56, NOP58, NOS3, NOSIP, NPM1, NRBP1, NRBP2, NRDC, NRIP2, NSF, NSFL1C, NSUN2, NUCB1, NUCKS1, NUCLEOLIN, NUDC, NUFIP2, NUMA1, NUMB, NUMBL, NUP107, NUP133, NUP153, NUP155, NUP160, NUP188, NUP205, NUP210, NUP214, NUP35, NUP50, NUP88, NUP98, OCIAD1, OCLN, OGFR, OPTN, OSBP, OSBPL10, OSBPL11, OSBPL8, OTC, OTUD4, OTUD7B, OXNAD1, OXR1, OXSR1, P4HB, PA2G4, PABPN1, PACS1, PACS2, PACSIN3, PAFAH1B2, PAK1, PAK2, PALLD, PALM2AKAP2, PALM3, PALMD, PALS1, PANK1, PANK2, PAPOLA, PARD3, PARN, PARP1, PARP10, PARP14, PARP4, PARVA, PARVB, PATJ, PATL1, PAWR, PAXBP1, PAXX, PBDC1, PBRM1, PBXIP1, PCBD1, PCBP1, PCBP2, PCCA, PCDH1, PCK1, PCK2, PCM1, PCNP, PCNT, PCYT1A, PDAP1, PDCD11, PDCD4, PDCD5, PDHA1, PDHX, PDLIM1, PDLIM2, PDLIM5, PDLIM7, PDS5A, PDS5B, PDXDC1, PDZD8, PDZK1, PEA15, PEBP1, PECR, PELP1, PEX1, PEX14, PEX19, PFAS, PFKFB1, PFKL, PGAM1, PGAM5, PGD, PGK1, PGLS, PGM1, PGM2, PGM3, PGM5, PGRMC1, PGRMC2, PHACTR4, PHB1, PHB2, PHC2, PHF14, PHF3, PHF6, PHGDH, PHKA2, PHKB, PHLDB2, PI4K2A, PI4KA, PICALM, PID1, PIGR, PIK3AP1, PIP4P1, PIPOX, PKLR, PKM, PKN1, PKN2, PKP2, PKP4, PLCB3, PLCG1, PLCG2, PLEC, PLEK, PLEKHA1, PLEKHA2, PLEKHA5, PLEKHA6, PLEKHA7, PLEKHF1, PLEKHF2, PLEKHO2, PLG, PLIN2, PLIN3, PLIN5, PLPBP, PLPP6, PLS3, PML, PNISR, PNKD, PNKP, PNN, PNP, PNPLA6, PNPO, POLDIP3, POLE4, POLR2A, POM121C, PPA2, PPAN, PPFIA1, PPFIBP1, PPFIBP2, PPHLN1, PPIG, PPIP5K2, PPL, PPP1CA, PPP1CB, PPP1CC, PPP1R11, PPP1R12A, PPP1R12C, PPP1R14B, PPP1R18, PPP1R1A, PPP1R7, PPP1R9B, PPP2R5A, PPP2R5C, PPP2R5D, PPP2R5E, PPP3CB, PPP4R2, PPP4R3A, PPP6R2, PPP6R3, PRDX6, PRKAA1, PRKAB1, PRKAB2, PRKACA, PRKAR1A, PRKAR1B, PRKAR2A, PRKCA, PRKCD, PRKCE, PRKCSH, PRKD2, PRKDC, PRKRA, PROX1, PRP4K, PRPF3, PRPF38A, PRPF40A, PRPF6, PRPSAP1, PRPSAP2, PRRC2A, PRRC2B, PRRC2C, PSIP1, PSMB10, PSMD1, PSMD2, PSME2, PSMF1, PSMG1, PTBP1, PTBP3, PTDSS1, PTGES3, PTGR1, PTK2, PTMA, PTPN1, PTPN11, PTPN12, PTPN18, PTPN3, PTPRC, PTPRK, PTS, PUM1, PURB, PUS1, PVR, PWP1, PXN, PYGB, PYGL, QDPR, RAB11FIP1, RAB11FIP2, RAB12, RAB13, RAB18, RAB27A, RAB7A, RAB8A, RABEP1, RABGAP1, RABGAP1L, RABGEF1, RABL6, RAC1, RAD21, RAD23B, RAF1, RAI14, RALBP1, RALGAPA2, RALGAPB, RALGPS2, RALY, RAN, RANBP10, RANBP2, RANBP3, RAPGEF1, RAPGEF6, RAPH1, RASIP1, RAVER1, RBBP6, RBM10, RBM12B, RBM14, RBM15, RBM17, RBM25, RBM26, RBM27, RBM39, RBM4, RBM42, RBM47, RBM7, RBM8A, RBMX, RBMXL1, RBPMS, RCC1, RCN1, RCSD1, REEP3, REEP6, RELCH, REPIN1, REPS1, REPS2, RER1, RETREG3, RETSAT, RFC1, RFTN1, RHBDD1, RIC8A, RICTOR, RILP, RIPK1, RIPK2, RMC1, RMDN2, RMDN3, RNF123, RNF20, RNF214, RNF25, RNPEP, RNPS1, ROCK1, ROCK2, RPL12, RPL15, RPL18A, RPL21, RPL23A, RPL24, RPL28, RPL30, RPL5, RPL6, RPL7A, RPLP2, RPP30, RPRD1B, RPRD2, RPS17, RPS2, RPS20, RPS27L, RPS28, RPS3, RPS6, RPS6KA3, RPS8, RPSA, RPTOR, RPUSD2, RRAGC, RRAS2, RRBP1, RRP15, RRP8, RSF1, RSL1D1, RSRC2, RTEL1, RTN1, RTN3, RTN4, RXRA, S100A13, S100A9, SACK1H, SAFB, SAFB2, SAMHD1, SAP30BP, SARS2, SART1, SART3, SBF1, SCAF1, SCAF11, SCAF4, SCAMP3, SCCPDH, SCFD1, SCLY, SCRIB, SCRN2, SCYL2, SCYL3, SDAD1, SDC2, SDE2, SDF4, SEC14L2, SEC16A, SEC16B, SEC22B, SEC23IP, SEC24B, SEC31A, SEC62, SEC63, SEMA4B, SEMA4G, SEPTIN1, SEPTIN10, SEPTIN11, SEPTIN2, SEPTIN4, SEPTIN5, SEPTIN6, SEPTIN7, SEPTIN8, SEPTIN9, SERBP1, SERINC1, SERPINA10, SET, SETD1A, SETX, SF1, SF3A1, SF3B1, SF3B2, SFSWAP, SGTA, SH2D4A, SH3BP1, SH3GL1, SH3KBP1, SH3PXD2A, SH3PXD2B, SHANK3, SHC1, SHROOM1, SHROOM2, SHROOM3, SHTN1, SIK3, SIN3A, SIPA1, SIPA1L1, SIPA1L2, SIRT2, SKIC2, SKP1, SLAIN2, SLC12A2, SLC12A4, SLC13A5, SLC16A1, SLC16A2, SLC16A7, SLC20A2, SLC25A46, SLC25A5, SLC27A2, SLC28A1, SLC2A2, SLC30A1, SLC35B2, SLC38A10, SLC38A3, SLC38A4, SLC39A11, SLC39A14, SLC39A7, SLC41A3, SLC43A1, SLC43A2, SLC4A1, SLC4A1AP, SLC4A4, SLC66A2, SLCO1B1, SLCO1B3, SLCO2B1, SLK, SLTM, SMAD1, SMAD2, SMAP2, SMARCA1, SMARCA2, SMARCA5, SMARCC1, SMARCC2, SMARCD2, SMC3, SMG1, SNAP29, SNAPIN, SND1, SNRNP200, SNRNP70, SNRPC, SNRPD2, SNTB1, SNTB2, SNW1, SNX1, SNX12, SNX17, SNX18, SNX2, SNX27, SNX9, SOD1, SOD2, SON, SORBS1, SORBS2, SORBS3, SOS1, SOWAHC, SP100, SP110, SP3, SPAG9, SPATS2L, SPECC1L, SPG11, SPHK2, SPN, SPP2, SPTA1, SPTAN1, SPTB, SPTBN1, SPTBN2, SQSTM1, SRC, SRCIN1, SRP72, SRPK1, SRPRB, SRRM1, SRRM2, SRRT, SRSF1, SRSF10, SRSF11, SRSF2, SRSF3, SRSF4, SRSF5, SRSF6, SRSF7, SRSF9, SSB, SSH3, SSR1, SSR3, SSRP1, ST13, STARD10, STAT1, STAT3, STAU1, STAU2, STBD1, STEAP3, STIM1, STIP1, STK10, STK25, STK3, STK39, STK4, STMN1, STMN2, STOM, STRIP1, STRN, STRN3, STRN4, STT3B, STUB1, STX12, STX4, STX7, STXBP5, SUB1, SUGP2, SULT1A1, SULT2A1, SUMO1, SUN1, SUN2, SUPT16H, SUPT5H, SUPT6H, SUPV3L1, SVIL, SYAP1, SYMPK, SYNE1, SYNE2, SYNJ2, SYNPO, SYNPO2, SYNRG, SYTL4, SYVN1, SZRD1, SZT2, TAB2, TACC1, TACC2, TAF10, TAGLN, TAGLN2, TALDO1, TANC1, TAOK1, TAOK3, TARDBP, TASOR, TAT, TBC1D1, TBC1D10B, TBC1D15, TBC1D17, TBC1D22A, TBC1D4, TBC1D5, TBC1D8B, TBC1D9B, TBCK, TCEA1, TCEA3, TCEAL3, TCEAL4, TCOF1, TCP1, TERF2, TERF2IP, TFG, TFIP11, TGFB1I1, TGM2, TGOLN2, TH, THOC2, THRAP3, THUMPD1, TJAP1, TJP1, TJP2, TJP3, TKFC, TKT, TLN1, TMEM109, TMEM176B, TMEM192, TMEM230, TMEM238, TMEM245, TMPO, TMSB4X, TMUB1, TMX1, TMX2, TMX4, TNC, TNIP1, TNRC6B, TNS1, TNS2, TNS3, TOE1, TOM1, TOM1L1, TOMM22, TOMM70, TOP2B, TOR1AIP1, TOR1AIP2, TP53BP1, TP53BP2, TPD52L1, TPD52L2, TPI1, TPM3, TPR, TRA2A, TRA2B, TRAFD1, TRAM1, TRAPPC12, TRIM28, TRIM33, TRIM47, TRIM56, TRIO, TRIOBP, TRIP11, TRIP12, TRIP6, TRMT1L, TRMT2A, TSC1, TSC2, TSC22D2, TTC33, TTC38, TTC7B, TTR, TUBA1B, TUBB4B, TUT7, TYMP, U2AF2, U2SURP, UBA1, UBAC1, UBAP2L, UBE2J1, UBE2O, UBE2V1, UBE4B, UBL4A, UBR1, UBR4, UBR5, UBTF, UBXN4, UBXN7, UCHL3, UFD1, UFL1, UGDH, UGP2, UNC45A, UNC93B1, UNG, UPB1, UPF1, UPF3B, UQCRC1, USO1, USP10, USP14, USP15, USP20, USP24, USP39, USP47, USP7, USP8, USP9X, UTP14A, UTP18, UTP20, UTRN, VAMP8, VAPB, VASP, VAT1, VCAN, VCL, VCP, VCPIP1, VDAC1, VDAC2, VDAC3, VIRMA, VPS13C, VPS13D, VPS4A, VPS4B, VPS50, VSIR, VTN, VWA1, WAC, WAPL, WARS1, WASF2, WASHC2C, WASL, WBP11, WBP4, WDR11, WDR13, WDR26, WDR33, WDR37, WDR43, WDR44, WDR55, WDR7, WDR77, WFS1, WIPF2, WIZ, WNK1, WRNIP1, WTAP, WWP2, XPC, XPO4, XRCC1, XRCC6, XRN2, YAF2, YAP1, YBX1, YBX3, YIPF6, YJU2B, YTHDC1, YWHAZ, ZBTB20, ZC3H11A, ZC3H14, ZC3H15, ZC3H18, ZC3H4, ZC3H7A, ZC3H7B, ZC3HAV1, ZC3HC1, ZCCHC8, ZEB2, ZFP36L1, ZFR, ZFYVE16, ZFYVE19, ZHX1, ZKSCAN1, ZNF512B, ZNF638, ZNF740, ZNF800, ZNHIT6, ZNRF2, ZRANB2, ZYX, ZZEF1

Column: 41467_2022_29960_MOESM19_ESM.xlsx-Fig4d-Overall_phosphorylation; 41467_2022_29960_MOESM19_ESM.xlsx-Fig4h-Overall_phosphorylation
Genes (122): ABL1, AKT1, AKT2, AKT3, ARAF, ATM, ATR, AURKA, AURKB, BCKDK, BMX, BRAF, CAMK2A, CAMK2B, CAMK2D, CAMK2G, CAMK4, CDK1, CDK2, CDK4, CDK5, CDK6, CDK7, CDK9, CHEK1, CHUK, CLK1, CLK2, CSNK1A1, CSNK1D, CSNK1E, CSNK2A1, CSNK2A2, DAPK1, DMPK, DYRK1A, DYRK2, EGFR, EIF2AK2, EPHB2, FGR, GRK2, GSK3A, GSK3B, HIPK2, IKBKB, JAK2, MAP2K1, MAP2K2, MAP2K3, MAP2K4, MAP2K6, MAP2K7, MAP3K7, MAP3K8, MAPK1, MAPK10, MAPK11, MAPK12, MAPK13, MAPK14, MAPK3, MAPK7, MAPK8, MAPK9, MAPKAPK2, MAPKAPK5, MARK1, MARK2, MET, MTOR, NEK2, NLK, NUAK1, PAK1, PAK2, PAK3, PAK4, PAK5, PAK6, PDK1, PDK2, PDPK1, PIM1, PIM2, PKD1, PLK1, PRKAA1, PRKAA2, PRKACA, PRKACB, PRKACG, PRKCA, PRKCB, PRKCD, PRKCE, PRKCG, PRKCH, PRKCI, PRKCQ, PRKCZ, PRKD1, PRKD2, PRKDC, PRKG1, PRKG2, RAF1, RET, ROCK1, ROCK2, RPS6KA1, RPS6KA2, RPS6KA3, RPS6KB1, RPS6KB2, SGK1, SRC, STK3, STK39, TGFBR2, TTK, UHMK1

Column: 41467_2022_29960_MOESM19_ESM.xlsx-Fig4d-Normalized_phosphorylation; 41467_2022_29960_MOESM19_ESM.xlsx-Fig4h-Normalized_phosphorylation
Genes (113): ABL1, AKT1, AKT2, AKT3, ARAF, ATM, ATR, AURKA, AURKB, BCKDK, BMX, BRAF, CAMK2A, CAMK2B, CAMK2D, CAMK2G, CAMK4, CDK1, CDK2, CDK4, CDK5, CDK6, CDK7, CDK9, CHEK1, CHUK, CLK1, CLK2, CSNK1A1, CSNK1D, CSNK1E, CSNK2A1, CSNK2A2, DMPK, DYRK2, EGFR, EIF2AK2, EPHB2, FGR, GRK2, GSK3A, GSK3B, HIPK2, IKBKB, MAP2K1, MAP2K2, MAP2K3, MAP2K4, MAP2K6, MAP2K7, MAP3K8, MAPK1, MAPK10, MAPK11, MAPK12, MAPK13, MAPK14, MAPK3, MAPK7, MAPK8, MAPK9, MAPKAPK2, MAPKAPK5, MARK1, MARK2, MET, MTOR, NLK, PAK1, PAK2, PAK3, PAK4, PAK5, PAK6, PDK1, PDK2, PDPK1, PIM1, PIM2, PKD1, PLK1, PRKAA1, PRKAA2, PRKACA, PRKACB, PRKACG, PRKCA, PRKCB, PRKCD, PRKCE, PRKCG, PRKCH, PRKCI, PRKCQ, PRKCZ, PRKD1, PRKDC, PRKG1, PRKG2, RAF1, RET, ROCK1, ROCK2, RPS6KA1, RPS6KA2, RPS6KA3, RPS6KB1, RPS6KB2, SGK1, SRC, STK3, TGFBR2, UHMK1

Column: 41467_2022_29960_MOESM14_ESM.xlsx-CTNNB1-Annotation
Caption: proteins for CTNNB1-mutant and 399 for TP53-mutant HCCs (Fig. 4a, e and Supplementary Data **11**)  Supplementary Data 11
Genes (23): ACSS3, ALDH1L1, ALDH3B1, AMACR, AQP9, COQ8A, CPPED1, CS, CYB5B, DYM, EPB41L2, GLUL, HIBADH, MTMR10, NME3, NUBPL, PPIE, PRKCE, RAB13, SEPTIN2, SEPTIN9, TNRC6B, TPP1

Column: 41467_2022_29960_MOESM14_ESM.xlsx-CTNNB1-Unnamed_2
Caption: proteins for CTNNB1-mutant and 399 for TP53-mutant HCCs (Fig. 4a, e and Supplementary Data **11**)  Supplementary Data 11
Genes (22): ACSS3, ALDH1L1, ALDH3B1, AMACR, AQP9, COQ8A, CPPED1, CS, CYB5B, DYM, EPB41L2, GLUL, HIBADH, MTMR10, NME3, NUBPL, PPIE, PRKCE, RAB13, SEPTIN9, TNRC6B, TPP1

Column: 41467_2022_29960_MOESM14_ESM.xlsx-TP53-Annotation
Caption: proteins for CTNNB1-mutant and 399 for TP53-mutant HCCs (Fig. 4a, e and Supplementary Data **11**)  Supplementary Data 11
Genes (396): A1CF, AADAT, AASDHPPT, ABAT, ABCB6, ABHD14B, ABRACL, ACAA1, ACAD11, ACADSB, ACADVL, ACAT1, ACO1, ACOT1, ACOT13, ACSF2, ACSL1, ACSL6, ACY1, ADAM9, ADH1B, ADH6, ADHFE1, ADK, ADSL, AFMID, AGXT, AGXT2, AIFM1, AK2, AK3, AKR1A1, AKR7A3, ALDH1A1, ALDH1A2, ALDH2, ALDH4A1, ALDH5A1, ALDH6A1, ALDOA, ALKBH7, AMDHD1, ANAPC1, ANXA3, AOX1, APOA4, APP, ARF6, ARG1, ASGR1, ASGR2, ASL, ASPDH, ATAD1, AUH, BAAT, BCKDK, BCLAF1, BDH1, BPHL, BUB3, C1QC, C8orf82, CBR1, CBR3, CBR4, CCT2, CD109, CD302, CENPF, CERS2, CHMP4B, CISD2, CIT, CLPP, CNTNAP3B, COA6, COBLL1, COMTD1, COPG1, COX4I1, COX5B, COX6B1, COX7A2L, COX7B, CPA3, CPS1, CPSF6, CRLF3, CRYL1, CRYZ, CTNND1, CTR9, CTSD, CUL5, CYB5A, CYB5R1, CYP27A1, CYP2C18, CYP2C19, CYP2C8, CYP2C9, CYP2D6, CYP2E1, CYP4A11, CYP4F2, CYRIB, DAD1, DCAF8, DDAH1, DDT, DDX47, DECR1, DHCR7, DHRS4, DHTKD1, DHX36, DLD, DLST, EBP, ECH1, ECHDC2, ECHS1, ECI2, EFHD2, EHHADH, ENOSF1, ENTPD5, EPHX1, ERCC6, ETFA, ETFB, ETFDH, FABP1, FAH, FAHD2A, FBP1, FBXO45, FDX1, FDXR, FH, FLAD1, FMO5, FTCD, G6PD, GAMT, GATD3, GCA, GCDH, GLIPR2, GLUD1, GNMT, GOT1, GOT2, GPC1, GPD1, GPD2, GPT, GRHPR, GSN, GSTA1, GSTK1, GSTO1, GTF3C5, GTPBP4, HACD2, HADH, HADHA, HAO1, HCK, HDDC2, HDHD3, HERC1, HGD, HIBADH, HIBCH, HMCN2, HMGCL, HMGCS1, HMGCS2, HMGN3, HNRNPDL, HNRNPH3, HSD17B4, HSD17B8, HSDL2, IBA57, ICAM3, IDH1, IDH2, IL18, IQGAP2, ISOC1, ISOC2, ITM2B, IVD, KATNA1, KDM1B, KHK, KIF1A, KLC2, KMO, KNTC1, KPNA2, LACTB, LACTB2, LDHB, LDHD, LHPP, LMAN2, LONP1, LRRC41, LSS, MAP2K4, MAT1A, MAT2A, MCCC2, MCEE, MDH2, MECR, MMAA, MMP9, MMUT, MOCS2, MPDU1, MRTO4, MTARC2, MTCH2, MTHFS, MTNAP1, MYDGF, NAA50, NADK2, NAP1L1, NAP1L4, NAT8, NCF1, NCF4, NCOR1, NDUFB8, NFX1, NIPSNAP1, NIT1, NIT2, NNT, NRBP1, NRIP2, NRM, NUCB1, NUCKS1, NUP35, NUP62, OPLAH, OPTN, OTC, OXA1L, PACS2, PAPSS2, PBLD, PCBD2, PCCA, PCCB, PCK2, PCTP, PEBP1, PECR, PGM1, PGRMC1, PGRMC2, PHYH, PHYHD1, PKM, PLA2G12B, PNISR, PNKD, PNPO, PPA2, PPCS, PPM1A, PPM1G, PPP6R2, PRDX3, PRMT5, PRXL2A, PTRH2, PXMP2, QDPR, RANGAP1, RBBP9, RBM12, RCC2, RDH16, REEP5, REEP6, RGN, RIDA, RMDN3, RPL10, RPL4, RPL8, RPS26, RUVBL2, S100P, SART3, SAT2, SCCPDH, SCP2, SDHA, SDHB, SEC14L2, SEC23A, SEC24A, SEC24D, SEC31A, SELENOO, SF1, SF3B5, SFXN1, SHMT1, SHMT2, SLC22A7, SLC25A1, SLC25A11, SLC25A13, SLC25A20, SLC25A24, SLC25A4, SLC27A2, SLCO1B1, SMARCA5, SMS, SNRPB2, SOD1, SORBS2, SORD, SP140L, SPR, SPRYD4, SQOR, SRI, SRSF7, SSU72, SSX2IP, STARD5, STBD1, STIP1, STMN2, SUCLG1, SUCLG2, SUFU, SULT2A1, SUOX, SWAP70, SYMPK, SYNCRIP, SZT2, TACC2, TACC3, TBC1D1, TBCB, TBL1XR1, TDO2, TECR, TES, THEM6, TIMM8B, TM7SF2, TMCO1, TMED10, TMT1A, TMX3, TRA2B, TST, TTC36, UBA52, UBE3C, UBL4A, UGP2, UGT1A1, UGT1A9, UGT2B15, UGT2B4, UGT2B7, UPB1, UQCRC1, UQCRC2, UQCRFS1, UQCRQ, USP14, VARS1, VASP, VSIR, VTA1, XPNPEP3, XPO4, XPO7

Column: 41467_2022_29960_MOESM14_ESM.xlsx-TP53-Unnamed_2
Caption: proteins for CTNNB1-mutant and 399 for TP53-mutant HCCs (Fig. 4a, e and Supplementary Data **11**)  Supplementary Data 11
Genes (399): A1CF, AADAT, AASDHPPT, ABAT, ABCB6, ABHD14B, ABRACL, ACAA1, ACAD11, ACADSB, ACADVL, ACAT1, ACO1, ACOT1, ACOT13, ACSF2, ACSL1, ACSL6, ACY1, ADAM9, ADH1B, ADH6, ADHFE1, ADK, ADSL, AFMID, AGXT, AGXT2, AIFM1, AK2, AK3, AKR1A1, AKR7A3, ALDH1A1, ALDH1A2, ALDH2, ALDH4A1, ALDH5A1, ALDH6A1, ALDOA, ALKBH7, AMDHD1, ANAPC1, ANXA3, AOX1, APOA4, APP, ARF6, ARG1, ASGR1, ASGR2, ASL, ASPDH, ATAD1, AUH, BAAT, BCKDK, BCLAF1, BDH1, BPHL, BUB3, C1QC, C8orf82, CBR1, CBR3, CBR4, CCT2, CD109, CD302, CENPF, CERS2, CHMP4B, CISD2, CIT, CLPP, CNTNAP3B, COA6, COBLL1, COMTD1, COPG1, COX4I1, COX5B, COX6B1, COX7A2L, COX7B, CPA3, CPS1, CPSF6, CRLF3, CRYL1, CRYZ, CTNND1, CTR9, CTSD, CUL5, CYB5A, CYB5R1, CYP27A1, CYP2C18, CYP2C19, CYP2C8, CYP2C9, CYP2D6, CYP2E1, CYP4A11, CYP4F2, CYRIB, DAD1, DCAF8, DDAH1, DDT, DDX47, DECR1, DHCR7, DHRS4, DHTKD1, DHX36, DLD, DLST, EBP, ECH1, ECHDC2, ECHS1, ECI2, EFHD2, EHHADH, ENOSF1, ENTPD5, EPHX1, ERCC6, ETFA, ETFB, ETFDH, FABP1, FAH, FAHD2A, FAM47E-STBD1, FBP1, FBXO45, FDX1, FDXR, FH, FLAD1, FMO5, FTCD, G6PD, GAMT, GATD3, GCA, GCDH, GLIPR2, GLUD1, GNMT, GOT1, GOT2, GPC1, GPD1, GPD2, GPT, GRHPR, GSN, GSTA1, GSTK1, GSTO1, GTF3C5, GTPBP4, HACD2, HADH, HADHA, HAO1, HCK, HDDC2, HDHD3, HERC1, HGD, HIBADH, HIBCH, HMCN2, HMGCL, HMGCS1, HMGCS2, HMGN3, HNRNPDL, HNRNPH3, HSD17B4, HSD17B8, HSDL2, IBA57, ICAM3, IDH1, IDH2, IL18, IQGAP2, ISOC1, ISOC2, ITM2B, IVD, KATNA1, KDM1B, KHK, KIF1A, KLC2, KMO, KNTC1, KPNA2, LACTB, LACTB2, LDHB, LDHD, LHPP, LMAN2, LONP1, LRRC41, LSS, MAP2K4, MAT1A, MAT2A, MCCC2, MCEE, MDH2, MECR, MMAA, MMP9, MMUT, MOCS2, MPDU1, MRTO4, MT-ATP8, MT-CO2, MT-CO3, MTARC2, MTCH2, MTHFS, MTNAP1, MYDGF, NAA50, NADK2, NAP1L1, NAP1L4, NAT8, NCF1, NCF4, NCOR1, NDUFB8, NFX1, NIPSNAP1, NIT1, NIT2, NNT, NRBP1, NRIP2, NRM, NUCB1, NUCKS1, NUP35, NUP62, OPLAH, OPTN, OTC, OXA1L, PACS2, PAPSS2, PBLD, PCBD2, PCCA, PCCB, PCK2, PCTP, PEBP1, PECR, PGM1, PGRMC1, PGRMC2, PHYH, PHYHD1, PKM, PLA2G12B, PNISR, PNKD, PNPO, PPA2, PPCS, PPM1A, PPM1G, PPP6R2, PRDX3, PRMT5, PRXL2A, PTRH2, PXMP2, QDPR, RANGAP1, RBBP9, RBM12, RCC2, RDH16, REEP5, REEP6, RGN, RIDA, RMDN3, RPL10, RPL4, RPL8, RPS26, RUVBL2, S100P, SART3, SAT2, SCCPDH, SCP2, SDHA, SDHB, SEC14L2, SEC23A, SEC24A, SEC24D, SEC31A, SELENOO, SF1, SF3B5, SFXN1, SHMT1, SHMT2, SLC22A7, SLC25A1, SLC25A11, SLC25A13, SLC25A20, SLC25A24, SLC25A4, SLC27A2, SLCO1B1, SMARCA5, SMS, SNRPB2, SOD1, SORBS2, SORD, SP140L, SPR, SPRYD4, SQOR, SRI, SRSF7, SSU72, SSX2IP, STARD5, STIP1, STMN2, SUCLG1, SUCLG2, SUFU, SULT2A1, SUOX, SWAP70, SYMPK, SYNCRIP, SZT2, TACC2, TACC3, TBC1D1, TBCB, TBL1XR1, TDO2, TECR, TES, THEM6, TIMM8B, TM7SF2, TMCO1, TMED10, TMT1A, TMX3, TRA2B, TST, TTC36, UBA52, UBE3C, UBL4A, UGP2, UGT1A8, UGT1A9, UGT2B15, UGT2B4, UGT2B7, UPB1, UQCRC1, UQCRC2, UQCRFS1, UQCRQ, USP14, VARS1, VASP, VSIR, VTA1, XPNPEP3, XPO4, XPO7
